Paper: PMC9099521
Gene lists read by software from the paper's tables and supplementary files (Rummagene). Names were converted to human gene symbols, whatever the organism studied; row order is not kept.

Column: ijms-23-04885.nxml--Human
Caption: (also identified as classical) DCs (cDCs), monocyte-derived DCs (MoDCs), and Langerhans cells (LCs). See **Table 1**  Phenotypic markers of dendritic cell subsetsFactorsTCF4IRF8E2.2BATF3ID2NFIL3IRF4PU.1Notch2KLF41, 2, 3RUNX3β-catenin
Genes (13): BTLA, CADM1, CD207, CLEC4C, CX3CR1, IL3RA, LILRA4, LILRB4, MRC1, NRP1, TACSTD2, THBD, TNFRSF21

Column: ijms-23-04885.nxml--Transcriptional
Genes (9): BATF3, ID2, IRF4, IRF8, KLF4, NFIL3, RUNX3, SPI1, TCF4
